Paper: PMC11297146
Gene lists read by software from the paper's tables and supplementary files (Rummagene). Names were converted to human gene symbols, whatever the organism studied; row order is not kept.

Column: 12276_2024_1271_MOESM1_ESM.pdf-1-Gene
Genes (8): DUOX2 NOX5 NOX4 CYBB NOX1 NOX3 DUOX1 GAPDH
